Paper: PMC6341097
Gene lists read by software from the paper's tables and supplementary files (Rummagene). Names were converted to human gene symbols, whatever the organism studied; row order is not kept.

Column: 41398_2018_343_MOESM1_ESM.docx-4-Gene; 41398_2018_343_MOESM3_ESM.xlsx-All_Variants-Gene
Caption: For 6**1**  Supplementary Information
Genes (13): SNPH CEP41 SH3BP4 ADGRB2 CEP78 NTAN1 NFATC1 TMEM82 DCDC2 SCN10A ZNF638 SPATA3 CEP250
